Paper: PMC3478172
Gene lists read by software from the paper's tables and supplementary files (Rummagene). Names were converted to human gene symbols, whatever the organism studied; row order is not kept.

Column: 1471-2164-13-547.nxml--Human_homolog
Caption: that six of the differentially-expressed genes related to fatty acids metabolism in liver (APOB, CYP**7**)  Differentially-expressed genes previously reported to be associated with the profile of intramuscular fatty acid composition in a genome-wide association studyTHBS1APOBCYP7A1APOA2THEM5ME3
Genes (49): ATP9A, CYP2C9, SPTB, MORC1, CYP7A1, C21orf91, FNDC1, AQP7, THEM5, TBCC, SDS, NR4A3, ZWILCH, THBS1, LSMEM1, RELT, APOB, MXRA5, GPR176, PLEKHG6, ANKRD33, KIF1A, MTARC1, NWD1, CYP4A11, SLC44A5, S100A2, APOA2, TUBB2B, GPT2, CYP2C19, KCNT2, GSTO1, ABCG8, MTMR7, SYCP2L, FOS, UQCR10, LPIN1, SMDT1, CR1, RPS6KL1, TNFRSF17, SLC11A1, ME3, APOL6, A1BG, ALOX15, MYOM2

Column: 1471-2164-13-547.nxml--Gene_name
Genes (6): THBS1, APOB, THEM5, APOA2, CYP7A1, ME3
